Paper: PMC13579920
Gene lists read by software from the paper's tables and supplementary files (Rummagene). Names were converted to human gene symbols, whatever the organism studied; row order is not kept.

Column: mmc1.docx-0-Marker
Genes (13): CD8A IL3RA B3GAT1 CD28 CD4 CD19 NCAM1 KLRG1 PDCD1 IL7R CD33 PTPRC CD27
